Source: Rummagene, which extracts columns of genes from supplementary tables. Genes are given as human symbols even where the study used another organism, and not in the table's order.

Genes (59): MNS1 AQP3 S100A9 GNMT COL14A1 CXCL10 SLC2A1 ISLR WNK3 FZD7 FCER1G SMOC2 SCN2B C1orf162 FAP LUM C1QB GALNT15 MOXD1 GARNL3 ZMAT1 ST6GALNAC3 PLTP SIGLEC9 CCR1 TMIGD3 ITGBL1 SH3PXD2B SACK1B CD38 CRYM MT1X CCDC80 GPR4 FGF14 HMGCS2 PI16 MRC1 LAPTM5 ANKRD29 SFRP4 VSIG4 DPT LTBP2 ANPEP CTSK CD163 CD24 LYVE1 ETNK2 PODN SVEP1 ALOX5 HBB AOX1 OGN HBA2 STAT4 FPR1
Column: EHF2-11-4185-s005.xlsx-Table_S3-Table_S3_co-DEGs_from_the_intersection_of_GSE126848_and_GSE57338

Genes (30): CD163 ISLR HBB MRC1 CCDC80 SFRP4 FCER1G LAPTM5 GPR4 LYVE1 FZD7 SMOC2 ANPEP COL14A1 S100A9 FAP CD38 CCR1 CD24 VSIG4 HBA2 OGN FPR1 ALOX5 CXCL10 DPT STAT4 LUM C1QB C1orf162
Column: EHF2-11-4185-s003.xlsx-Table_S4-Table_S4_The_connectivity_for_the_hub_genes

Paper: PMC11631243
